Gene lists read by software from the paper's tables and supplementary files (Rummagene). Names were converted to human gene symbols, whatever the organism studied; row order is not kept.

Genes (31): ABL1, ACTN4, ACVR1B, AKT1, AKT2, AKT3, ALK, AMER1, APC, AR, ARAF, ARID1A, ARID1B, ARID2, ATM, ATRX, AXIN1, AXL, B2M, BAP1, BARD1, BAX, BCL10, BCL2L11, BMPR1A, BRAF, BRCA1, BRCA2, CARD11, CASP8, CCDC6
Column: 41598_2024_64541_MOESM1_ESM.docx-0-Target_gene_225_genes

Genes (31): CCND1, CD274, CD74, CDC73, CDH1, CDK4, CDK6, CDKN1A, CDKN1B, CDKN2A, CDKN2B, CDKN2C, CHEK2, CIC, COL1A1, CREBBP, CRKL, CRLF2, CSF1R, CTCF, CTLA4, CTNNB1, CUL3, CYLD, DAXX, DDR2, DNMT1, DPYD, EGFR, EIF3E, EML4
Column: 41598_2024_64541_MOESM1_ESM.docx-0-Target_gene_225_genes_1

Genes (31): ENG, ENO1, EP300, EPAS1, ERBB2, ERBB3, ERBB4, ERG, ESR1, EXT1, EXT2, EZH2, EZR, FANCC, FAT1, FBXW7, FGFR1, FGFR2, FGFR3, FGFR4, FH, FLCN, FOXL2, FUBP1, G6PD, GATA3, GNA11, GNAQ, GNAS, HNF1A, HRAS
Column: 41598_2024_64541_MOESM1_ESM.docx-0-Target_gene_225_genes_2

Genes (31): IDH1, IGF1R, IGF2, IL7R, IRF4, JAK1, JAK2, JAK3, JUN, KDM5C, KDM6A, KEAP1, KIAA1549, KIF1B, KIF5B, KIT, KLF4, KMT2C, KRAS, LMO1, MAP2K1, MAP2K4, MAP3K1, MAP3K4, MAPK1, MAX, MDM2, MDM4, MED12, MEN1, MET
Column: 41598_2024_64541_MOESM1_ESM.docx-0-Target_gene_225_genes_3

Genes (31): MITF, MKRN1, MLH1, MSH2, MSH6, MTOR, MUTYH, MYB, MYC, MYCL, MYCN, MYD88, NCOA3, NCOA4, NCOR1, NF1, NF2, NFE2L2, NFIB, NKX2-1, NOTCH1, NOTCH2, NOTCH3, NRAS, NRG1, NTRK1, NTRK2, NTRK3, PALB2, PBRM1, PDGFB
Column: 41598_2024_64541_MOESM1_ESM.docx-0-Target_gene_225_genes_4

Genes (31): PDGFRA, PDGFRB, PHOX2B, PIK3CA, PIK3R1, PIK3R2, PMS2, POLD1, POLE, PPP2R1A, PRDM1, PRKAR1A, PRKCI, PTCH1, PTEN, PTPRK, RAC1, RAC2, RAD51C, RAF1, RB1, RECQL4, RET, RHOA, RNF43, ROS1, RRAS2, RSPO2, RSPO3, SALL4, SDC4
Column: 41598_2024_64541_MOESM1_ESM.docx-0-Target_gene_225_genes_5

Genes (31): SDHAF2, SDHB, SDHC, SDHD, SETD2, SF3B1, SH2D1A, SKP2, SMAD2, SMAD4, SMARCA4, SMARCB1, SMO, SOX2, SOX9, SPOP, STAG2, STAT3, STK11, STRN, TACC3, TCF7L2, TEK, TERT, TMEM127, TMPRSS2, TP53, TP63, TPM3, TPMT, TRAF7
Column: 41598_2024_64541_MOESM1_ESM.docx-0-Target_gene_225_genes_6

Genes (8): TSC1, TSC2, TSHR, U2AF1, UGT1A1, VHL, VTI1A, WT1
Column: 41598_2024_64541_MOESM1_ESM.docx-0-Target_gene_225_genes_7

Genes (163): ABL1, ACVR1B, AKT1, AKT2, AKT3, ALK, ARID1A, ARID1B, ARID2, ATM, AXIN1, AXL, BAP1, BARD1, BAX, BCL10, BCL2L11, BMPR1A, BRAF, BRCA1, BRCA2, CARD11, CASP8, CCDC6, CCND1, CD274, CDC73, CDH1, CDK6, CDKN1B, CDKN2A, CDKN2C, CHEK2, CIC, CREBBP, CRKL, CTCF, CTLA4, CTNNB1, CUL3, CYLD, DDR2, DPYD, EGFR, EIF3E, EML4, ENG, ENO1, EP300, EPAS1, ERBB2, ERBB3, ERBB4, ERG, ESR1, EXT1, EXT2, EZH2, EZR, FANCC, FAT1, FBXW7, FGFR1, FGFR2, FGFR3, FH, FLCN, FOXL2, GATA3, GNAS, IDH1, IGF1R, IL7R, JAK1, JAK2, JUN, KIAA1549, KIF1B, KIF5B, KMT2C, KRAS, MAP2K1, MAP3K1, MAP3K4, MAPK1, MEN1, MET, MKRN1, MLH1, MSH2, MSH6, MTOR, MUTYH, MYC, MYCL, MYCN, MYD88, NCOA3, NCOA4, NCOR1, NF1, NF2, NFE2L2, NFIB, NOTCH1, NOTCH2, NRG1, NTRK1, NTRK3, PBRM1, PDGFB, PHOX2B, PIK3CA, PIK3R1, PMS2, POLE, PPP2R1A, PRDM1, PRKAR1A, PRKCI, PTCH1, PTEN, PTPRK, RAC1, RAC2, RAF1, RB1, RECQL4, RET, RHOA, ROS1, RRAS2, RSPO2, RSPO3, SALL4, SDC4, SDHB, SDHC, SDHD, SETD2, SF3B1, SKP2, SMAD2, SMAD4, SMARCB1, SMO, SOX2, SOX9, SPOP, STAT3, STRN, TACC3, TEK, TERT, TMEM127, TMPRSS2, TP63, TPM3, TRAF7, TSC1, TSC2, U2AF1, VHL
Column: 41598_2024_64541_MOESM1_ESM.docx-1-Gene_symbol

Paper: PMC11176319
